Paper: PMC4206082
Gene lists read by software from the paper's tables and supplementary files (Rummagene). Names were converted to human gene symbols, whatever the organism studied; row order is not kept.

Column: v1.xml-Table_1-CD4_effector
Genes (10): CXCR5 CCR5 IL17A ITGAE IL10 CCR7 TNF BTLA SELL IL2
